Paper: PMC10629205
Source: Rummagene, which extracts columns of genes from supplementary tables. Genes are given as human symbols even where the study used another organism, and not in the table's order.

Column: 12885_2023_Article_11518.nxml--Unnamed_0
Caption: Table **3**  Targeted analysis: Associations between CpG site methylation for 9 genesa and time-to-progression to CIN2+ over 5 yearsGeneCADM1cg08066991cg14030346Cluster 1CCNA1cg23687560cg27142924CDH1Cluster 2DAPK1FHITMALcg21245652PAX1RARBRASSF1
Genes (9): CADM1 CCNA1 CDH1 DAPK1 FHIT MAL PAX1 RARB RASSF1
